Paper: PMC12874109
Gene lists read by software from the paper's tables and supplementary files (Rummagene). Names were converted to human gene symbols, whatever the organism studied; row order is not kept.

Column: mmc5.xlsx-Apoptosis-Gene_List
Genes (564): ATP5IF1 TP73 FIS1 IFI16 CHAC1 CSNK2A1 IL12A MAPK8 GZMB IL33 TNFSF10 ERO1A SMAD3 BRCA2 TNFRSF1B IL6R AGT BCL2L1 CASP4 PPM1F BCL2L14 PTPN2 DNAJC10 PRKN SEPTIN4 SENP1 LGALS3 FADD AEN PSME3 BTK DDX47 E2F1 SIVA1 HDAC1 ITPRIP TMBIM1 ZNF385B HNRNPK FAIM2 TM2D1 CDIP1 ITM2C FEM1B TOPORS TMEM14A USP28 SFRP1 CREB3 CASP3 ARRB2 MNT IL19 GNAI2 NGF TP53 KDM1A PARP1 TGFB1 TICAM2 CASP10 DDIT4 TLR4 FAM162A ARMC10 CLU TMEM102 FNIP2 DAPK3 PARP2 TFDP2 YWHAB RTL10 PMAIP1 RB1 DAPK2 XBP1 SCRT2 RTKN2 PSMD10 PAWR BIRC6 HSPA1A LGALS12 PLAUR LCK PPP2R1B TNFRSF10B ACAA2 TCF7L2 MYBBP1A P2RX4 MCL1 SKIL IL2 GSKIP TPD52L1 DAPL1 HTRA2 GNAI3 SGPL1 PEA15 PIAS4 RIPK1 STK4 NOL3 TRAP1 DELE1 SCG2 WDR35 IFNB1 DCC SGPP1 CXCL12 RPS27L ADORA1 VNN1 PAK2 FASTK CD27 CCAR2 GSK3A CD24 CHEK2 ACKR3 PTPMT1 SFN ATP2A3 BMP5 ATM BDNF MAPK8IP1 DDIT3 PRDX2 IL4 BRCA1 P4HB SERPINE1 GFRAL ZSWIM2 PINK1 CRH POLB AVP HRAS BIK INHBA SOD1 IL7 P2RX7 FGG HSPA1B IL20RA PELI3 YWHAG RELA UMOD BECN1 PDK1 BAG6 PRODH NGFR BCAP31 BNIP3L FAF1 RPS3 CEBPB MIF WWOX RET SP100 TLR3 PDCD6 BOK BAG5 LY96 MOAP1 NCK1 TRAF7 TP63 CASP2 PAK5 HIF1A BAX FASLG BRSK2 SRC TICAM1 PML HERPUD1 MARCHF7 TRIAP1 SSTR3 DAPK1 HIC1 DBH SGMS1 TNFRSF12A HIPK1 GHITM FZD9 NR4A2 BCL2 CTTN ATF3 PDK2 THBS1 PPP1CA HRK STK11 HSPB1 IVNS1ABP ERP29 DNAJA1 DAB2IP BCL2L11 TNF TXNDC12 BCL2L2 ATP2A1 GATA4 STYXL1 EDA2R TMEM117 ZNF205 YWHAH ITGAV ARL6IP5 KRT8 GRINA SNAI1 BMPR1B MAPK9 TNFRSF25 CSNK2A2 COA8 YAP1 SELENOS IKBKE CYLD NOC2L NFATC4 SST MDM2 DDX3X FYN NOS3 PPP3CC ZMYND11 JMY ELL3 PRELID1 CIB1 RPS6KB1 DAXX TNFAIP3 MMP9 IFNG MLH1 EYA4 UBE2K FGB CD70 TFDP1 SIAH1 PTEN FIGNL1 SOD2 APPL1 CD38 FXN MADD FAS G0S2 IL1A MSH2 DIDO1 PIK3R1 EPHA2 PHLDA3 FGA MAP2K5 BMF STK3 IFI27L1 RPL26 CDKN2D NBN GDNF ACVR1 AGTR2 SORT1 PYCARD BCL10 ACVR1B IFI27 EYA1 MAPK8IP2 ABL1 RNF34 ERCC6 TGFBR1 ICAM1 TAF9 DAP ARHGEF2 MLLT11 PPP1R15A INS BCL2A1 EYA3 DEDD2 PDX1 GSK3B GSDME FGFR1 BAG3 GPX1 UBQLN1 CFLAR FBXW7 ERN2 PLSCR3 PRKRA ANXA6 PPIF EP300 TRIM32 SIAH2 BDKRB2 NONO BAK1 WNT4 SIRT1 NACC2 ASAH2 GATA1 MFF CUL5 DDX5 RFFL DYRK2 MPV17L CASP5 BCLAF1 SERINC3 CUL2 CREB3L1 MAEL CAV1 NOX1 AATF ITGAM ITPR1 PTH EYA2 TGFB2 BNIP3 ITGA6 CD5 PTTG1IP RNF186 HINT1 CUL3 PPP1R13B SRPX CASP8AP2 YWHAE PDPK1 TNFRSF10C STX4 DNM1L NUPR1 PDCD10 RNF183 TP53BP2 DPF2 SLC35F6 NFE2L2 CD3E HYOU1 UACA PDCD5 NANOS3 ZNF622 SNW1 NOG PLAGL2 PRKCA TRIB3 NDUFA13 INCA1 MAZ RIPK3 PIDD1 OPA1 CSF2 GGCT FGF10 MAGEA3 TPT1 CASP8 EPO FBH1 TAF9B SCN2A SELENOK CRADD PSEN1 ERN1 YWHAZ FSTL1 KRT18 PTGIS PF4 BMP4 DEPTOR TFPT PPIA CYP1B1 CAAP1 CD74 IGF1 AR AIFM1 CASP12 LRRK2 TNFRSF1A COL2A1 IFI27L2 JUN TERT NLE1 TIMP3 GCLM ERBB3 CASP9 CASP1 JAK2 MKNK2 CUL4A BCL3 FGFR3 BCL2L12 GSTP1 MSH6 AKT1 ZNF385A TMBIM6 RPS7 PTPRC POU4F1 APAF1 HGF HIP1R HMGB2 LTBR TRAF1 S100A9 VDAC2 SFPQ RB1CC1 ATF4 RHOT1 MUC1 SLC25A5 PPARD NMT1 TRAF2 ZDHHC3 SNAI2 FHIT SH3RF1 PPP3R1 CD28 TYROBP CTNNA1 EIF2AK3 PCGF2 RBCK1 CTH CX3CR1 HIPK2 SYVN1 RNF41 CD44 PRKCD RPL11 CIDEB MAPK7 YWHAQ MSX1 SFRP2 QARS1 TNFRSF10A CDKN1A DDIAS HMOX1 YBX3 CCK ZC3HC1 PRKDC BAD RHOT2 NCK2 HTT KITLG NME5 CRIP1 STK25 PHIP DIABLO CHCHD10 ING5 PARK7 FAIM UNC5B RACK1 SHH MUL1 INHBB DAP3 NKX3-1 BCL2L10 ING2 PIH1D1 HIP1 STRADB MELK ENO1 NDUFS3 CD14 PERP E2F2 GABARAP TMEM109 TNFSF12 UBB USP47 PDIA3 IL1B GPER1 DEDD TMC8 PTPN1 RRP8 CUL1 TRIM39 HYAL2 SHISA5 PLEKHF1 S100A8 TMEM161A URI1 TRADD NHERF1 MAP3K5 CX3CL1 POU4F2 CTSC TIMM50 STK24 BLOC1S2 BBC3

Column: mmc5.xlsx-Autophagy-Gene_List
Genes (360): RRAGB ORMDL3 BECN1 GATA4 RUFY4 LACRT ATP6V0A2 WDR6 DNM1L VPS35 CASP1 HUWE1 ATP6V0E2 EXOC7 TSPO PYCARD FOXO3 ATG7 PRKAG1 ERN1 EXOC1 PRKD1 TLK2 WIPI2 FOXO1 TRIML2 PRKAA2 MTMR9 WDR24 ATP6V0B ZMPSTE24 WDR81 GOLGA2 USP10 CPTP KLHL3 SNX6 NLRP6 PIK3R2 SVIP GBA1 TRIM34 PIK3CA SUPT5H DAPK3 TMEM150C LAMP3 SNX32 VPS26A HTT TMEM59 TRIM22 TAB3 LAMTOR3 USP13 BCL2L11 HMGB1 ABL1 UFM1 AKT1 MT3 ACER2 GPSM1 FYCO1 ZC3H12A ABL2 ATF6 TBK1 SESN2 CDC37 CISD2 CLN3 ATP6V0C UBQLN1 TSC2 ATM SPTLC2 TMEM150B TRIM27 EIF2AK4 FEZ2 FEZ1 BAG3 TRIM8 DRAM2 DEPP1 VDAC1 PIK3C2A ATP6V1B2 FBXO7 UCHL1 DAP TPCN2 LRSAM1 MID2 LRRK2 MTCL2 ULK1 RRAGC STING1 EPM2A TP53INP2 USP36 PLK3 PLK2 STAT3 HTRA2 GSK3B PRKACA PHF23 VPS13D TOMM7 EXOC4 FOXK2 EEF1A2 RPTOR IL4 HIF1A MCL1 PRKAB2 KAT8 HGF DHRSX PRKAB1 PIP4K2B LAMTOR4 SESN3 SH3BP4 KAT5 RAB3GAP1 RHEB TAB2 ATP13A2 TEX264 GSK3A UBQLN2 BNIP3 LAMTOR5 FBXL2 NRBP2 LZTS1 LGALS8 SYNPO2 QSOX1 TRIM38 C9orf72 TMEM39B UBQLN4 ATP6V1E2 EXOC8 TMEM39A SNCA CASP3 ATP6V1D MTMR8 PHB2 TRIM68 SREBF2 OPTN BMF FLCN SPTLC1 HTR2B SH3GLB1 CAPN1 PLEKHF1 CHMP4B UFL1 ROCK1 IKBKG AUP1 KIF25 DDIT3 HERC1 HSP90AA1 TP53INP1 MTMR4 UFC1 WDFY3 LEPR FBXW7 MAP1LC3B KLHL22 HDAC6 CALCOCO2 GFAP LARP1 DAPK1 RNF41 IFNG MAPT MAP1LC3C PIM2 MAPK3 CTTN KEAP1 RALB CLU PINK1 OSBPL7 ATP6V1A ATP6V1C1 ATG2B RAB3GAP2 RAB8A LEP EEF1A1 MTCL1 FZD5 TFEB MAPK8 TRIM21 CAMKK2 CTSA CDK5 ATP6V1B1 ATP6V0D1 TP53 MFSD8 ATP6V0A1 RNF152 CAPNS1 PRKN DAPK2 MTCL3 DDRGK1 SLC38A9 PIK3C3 MAPK15 TRIM14 STK11 POLDIP2 RASIP1 LAMTOR2 EIF4G1 RAB7A KDR WDR41 STBD1 PIP4K2A SCOC ATG101 ATP6V1E1 NPC1 DRAM1 PIP4K2C PIK3CB GPR137B VPS26B TRIM6 UVRAG KDM4A GPR137 TRIB3 ADRA1A UBA5 LAMTOR1 BCL2 SREBF1 VPS13C USP30 BOK ATG5 TRIML1 TRIM5 SNRNP70 RETREG1 ATP6V1G2 ITPR1 DCN SQSTM1 STUB1 PJVK ZKSCAN3 FTL BNIP3L BAD TICAM1 PAFAH1B2 IL10 ATG13 HSPB1 TMEM150A SNX5 MEFV NPRL2 PRKAG3 HSPA8 MLST8 SEC22B CLEC16A MTMR3 PARK7 SESN1 RRAGD FOXK1 HMOX1 MAP3K7 HAX1 ELAPOR1 RRAGA NOD2 MFN2 TIGAR NOD1 ADRB2 TSC1 WASHC1 MET LAMP2 ATG2A PRKAG2 DAPL1 ATP6V1H RIPK2 ATP6V1G1 SCFD1 LAMP1 RAB39B NEDD4 ATP6V0E1 DEPDC5 NUPR1 ERCC4 MAP1LC3A EP300 SIRT1 IRGM CSNK2A2 CDK5R1 TRIM65 RUBCN MTM1 SMG1 TPCN1 EIF4G2 RMC1 CHMP4A GAPDH HSPB8 WAC RNF5 ATP6V0D2 USP33 SIRT2 RETREG3 PTPN22 IL10RA GNAI3 PRKAA1 ATP6V1C2 MTOR PSAP TREM2 TRIM13 NCOA4 ATG14 SMCR8 AMBRA1 MTDH

Column: mmc5.xlsx-Lysosome-dependent_cell_death-Gene_List
Genes (217): RUBCNL FERRY3 NAGA ACP5 TCIRG1 CTSE GNPTAB CTSV SUMF1 CTSS MT3 GBA1 MRGPRX2 HEXA SNX16 SMPD1 HYAL1 HMOX1 SNAPIN FTH1 ATP6V0D1 SNX4 TPP1 CLTB ATP6V0A2 PSAP HPS6 NPC1 AP1M2 GAA CLTA VPS4A LAPTM4B CD68 KXD1 IGF2R AP4B1 PTGDR CTSH GUSB GALNS GM2A CD84 RAB3A PPT2 KIT AP4E1 CTSK SNAP23 CTSL AP4S1 FTL PIK3CD AP3B2 PIP4K2B MYH9 LYN SYTL4 BORCS6 PIK3C3 SORT1 FUCA1 CD63 CD300A MAP6 ENTPD4 ZFYVE16 RAB34 BLOC1S1 AP1S3 NR4A3 CLTC STXBP2 ARSB CTNS AP3M2 NCOA4 NEDD4 PPT1 PIP4K2A CTSF SPAG9 AP3B1 AP1S2 ATP6AP1 MFSD8 LAT2 FOXF1 AGA GALC GGA2 HGS CLTCL1 ATP6V0A1 FER ATP13A2 S100A13 MANBA AP3S2 DNASE2B HEXB SGSH MILR1 TSLIG3A SLC11A1 CLN5 LAMP3 HDAC6 NAGLU AP1B1 CTSC LAMP1 CBL AP3M1 CHGA RAC2 ABCA2 CTSZ PSAPL1 BLK NPC2 CTSW VPS33B FGR NAPSA ACP2 ATP6V0B PLEKHM2 GNPTG AP1S1 CTSB GLA BORCS5 LIPA IL13 IDS BTK CTSG LGALS9 PLA2G15 ARSG UNC13D ATP10B BLOC1S2 ATP6V1H CTSD NAGPA TFEB AP4M1 LAMP2 PDPK1 LAPTM5 IDUA AP1G1 SORL1 CLU IL4 SQSTM1 SCARB2 CLNK LGMN LAPTM4A GCC2 ARF1 HSPA8 PIK3CG ATP6V0A4 TMEM106B PIP4P1 LAMTOR1 VPS33A ARSA GLB1 GNS PLEKHM1 GGA1 CTSO CPLX2 SYK KIF1B FLCN NDEL1 AP3S1 GGA3 FES ARL8B ADGRE2 SPHK2 PTGDS GAB2 MCOLN1 CLN3 VAMP8 CTSA MAP1LC3A AP1M1 ASAH1 RAB7A LRRK2 ATP6V0D2 AP3D1 NEU1 DEF8 SLC17A5 MAN2B1 STXBP1 ATP6V0C VAMP7 DNASE2 HGSNAT M6PR LAT IL4R GATA2 CD164 ABCB9 PLA2G3

Column: mmc5.xlsx-Necroptosis-Gene_List
Genes (93): TRAF2 BID MLKL PPID AIFM1 CHMP4A RNF31 CHMP6 SPATA2 GLUD1 CHMP7 VDAC2 TICAM1 RBCK1 CHMP5 STAT4 TNFRSF10A VDAC1 RIPK1 TYK2 USP21 CHMP2A IFNAR2 BIRC2 PYCARD TRPM7 TRADD CHMP1A JAK2 STAT1 XIAP STAT5B CYBB TNFSF10 CASP1 CHMP4C IRF9 GLUD2 CHMP4B IL33 ZBP1 TLR3 HMGB1 STAT2 CFLAR SQSTM1 NLRP3 PPIA FADD JAK3 BAX FTH1 IFNB1 CYLD TLR4 IFNGR1 CAPN1 PGAM5 IFNAR1 IFNGR2 SMPD1 CHMP2B CASP8 VPS4A STAT6 FAF1 HSP90AA1 IL1A CAMK2B TNFAIP3 PARP1 TNFRSF10B EIF2AK2 MAPK8 RIPK3 IL1B TNF VDAC3 SHARPIN DNM1L IFNG JAK1 FTL TRAF5 CAPN2 BIRC3 PLA2G4A BCL2 STAT5A TNFRSF1A ALOX15 STAT3 FAS

Column: mmc5.xlsx-Ferroptosis-Gene_List
Genes (87): GCLM NOX1 NCOA4 GSS HMGCR CARS1 G6PD MAP1LC3B AKR1C1 CS GOT1 PHKG2 FTMT TF ALOX15 CD44 CBS CISD1 HSBP1 NFE2L2 SAT2 ACSL6 AKR1C2 ATP5MC3 ALOX5 MT1G LPCAT3 PCBP1 OTUB1 PCBP2 RPL8 AIFM2 PROM2 PGD GCLC TP53 SLC40A1 PEBP1 NQO1 FADS2 CP GLS2 HMOX1 ATG7 ABCC1 GPX4 SLC39A14 FTL PTGS2 ACSF2 VDAC2 CYBB HSPB1 PRNP BACH1 SLC39A8 AKR1C3 ACSL3 IREB2 CRYAB SLC3A2 ACSL4 CHAC1 DPP4 FANCD2 ACSL5 MAP1LC3C STEAP3 EMC2 ACSL1 ALOX12 ACO1 ATG5 FDFT1 MAP1LC3A SLC7A11 VDAC3 SAT1 ZEB1 NFS1 SQLE TFRC SLC1A5 FTH1 SLC11A2 KEAP1 ACACA

Column: mmc5.xlsx-Pyroptosis-Gene_List
Genes (50): ELANE NOD2 NLRC4 IRF1 TIRAP NLRP2 PYCARD PJVK IL18 SCAF11 GZMB HMGB1 NOD1 CASP5 NLRP3 CASP4 CHMP3 GSDMC AIM2 CHMP4C CYCS NLRP1 IL1B BAX TP63 CHMP7 NLRP7 GSDMD CHMP2B CASP9 CASP3 CHMP2A CASP8 CASP6 CHMP4A GSDME IRF2 BAK1 PRKACA TNF CHMP6 TP53 IL1A CASP1 CHMP4B GSDMB NLRP6 GSDMA PLCG1 GPX4

Column: mmc5.xlsx-Entotic_cell_death-Gene_List
Genes (12): RUBCN RHOA CDH1 CYBB BECN1 CDC42 RNF146 UVRAG ATG7 MYH14 CTNNA1 ATG5

Column: mmc5.xlsx-Cuproptosis-Gene_List
Genes (14): ATP7B GLS FDX1 CDKN2A MTF1 ATP7A GCSH DLD LIAS LIPT1 DLAT PDHB SLC31A1 PDHA1

Column: mmc5.xlsx-Parthanatos-Gene_List
Genes (6): OGG1 ADPRS MIF AIFM1 HSPA1A RNF146

Column: mmc5.xlsx-Netotic_cell_death-Gene_List
Genes (7): ELANE SLC8A1 MMP1 MIA MPO PADI4 CAMP

Column: mmc5.xlsx-Alkaliptosis-Gene_List
Genes (6): CHUK IKBKB RELA NFKB1 IKBKG CA9

Column: mmc8.xlsx-Sheet1-Gene_List
Genes (37): FES FDFT1 DNASE2B MELK HMOX1 SLC11A1 LY96 BCL2A1 NLRP3 PRKD1 FGR ZBP1 MYH9 IL1A NR4A2 EXOC7 PDK2 GATA4 CLN3 INHBA GOLGA2 AR CDC42 NFATC4 CASP10 IRF1 DPF2 BID NEDD4 CTTN HSPB8 CLTB PLK2 FYCO1 TFDP2 TCIRG1 JAK3
